Paper: PMC12638284 (part 1 of 2)
Source: Rummagene, which extracts columns of genes from supplementary tables. Genes are given as human symbols even where the study used another organism, and not in the table's order.

Column: ACER-49-2470.nxml-TABLE_3-Gene_ID
Genes (27): ABI3BP, ACSS3, ADH5, ALDH1B1, ALDH2, BRAP, DCC, ELAVL4, GCKR, MAPT, MYC, NEIL2, NQO1, PDE4B, PPP2R2B, RORB, SECISBP2L, SORL1, TCF12, TCF4, TENM2, TNS3, TRMT10C, TUFM, USP28, XPNPEP1, ZNF124

Column: ACER-49-2470-s006.xlsx-Sheet1-Comparison_of_Protein_Abundance; ACER-49-2470-s006.xlsx-Sheet1-Unnamed_15
Genes (1636): A1BG, A1CF, A2M, AADAT, AAMDC, AARS1, AASS, ABAT, ABCA9, ABCB11, ABCC2, ABCD3, ABCE1, ABCF1, ABHD10, ABHD14B, ABI2, ACAA1, ACAA2, ACAD10, ACAD11, ACAD8, ACAD9, ACADL, ACADM, ACADS, ACADSB, ACADVL, ACAT2, ACBD5, ACIN1, ACMSD, ACO1, ACO2, ACOT13, ACOT2, ACOT8, ACOX1, ACOX2, ACOX3, ACP1, ACP2, ACP5, ACP6, ACSF2, ACSF3, ACSL1, ACSL4, ACSL5, ACSM1, ACSM5, ACSS2, ACSS3, ACTB, ACTC1, ACTG1, ACTN1, ACTN4, ACTR1A, ACTR2, ACTR3, ACY1, ADH1A, ADH4, ADH5, ADH6, ADHFE1, ADI1, ADIRF, ADK, ADRM1, ADSL, ADSS1, AFDN, AFG3L2, AFM, AGL, AGMAT, AGT, AGXT, AGXT2, AHCY, AHNAK, AHSG, AIF1, AIFM1, AIFM3, AIMP1, AIMP2, AK2, AK3, AK4, AKAP12, AKR1A1, AKR1B1, AKR1B10, AKR1C1, AKR1C4, AKR1D1, AKR7A3, AKR7L, ALAD, ALB, ALCAM, ALDH16A1, ALDH1A1, ALDH1B1, ALDH1L1, ALDH2, ALDH3A2, ALDH4A1, ALDH5A1, ALDH6A1, ALDH7A1, ALDH8A1, ALDH9A1, ALDOA, ALDOB, ALDOC, ALG2, ALG5, ALK, ALYREF, AMACR, AMBP, AMDHD1, AMPD2, AMT, ANP32A, ANP32B, ANPEP, ANXA1, ANXA2, ANXA4, ANXA5, ANXA6, ANXA7, AOC1, AOX1, AP2A2, AP2B1, AP2M1, APCS, APEH, APEX1, APMAP, APOA1, APOA2, APOC2, APOD, APOH, APRT, ARCN1, ARF3, ARF4, ARF6, ARFGAP2, ARFGAP3, ARG1, ARHGAP1, ARHGDIA, ARHGDIB, ARL6IP1, ARL6IP5, ARPC1B, ARPC2, ARPC3, ARPC4, ARRB1, AS3MT, ASAH1, ASGR1, ASL, ASPA, ASPDH, ASPH, ASPSCR1, ASS1, ATIC, ATL2, ATL3, ATOX1, ATP1A1, ATP1B1, ATP2A2, ATP5F1A, ATP5F1B, ATP5F1C, ATP5F1D, ATP5F1E, ATP5IF1, ATP5ME, ATP5MG, ATP5PB, ATP5PD, ATP5PF, ATP6V1B2, ATRN, AUH, AZGP1, AZU1, BAAT, BASP1, BBOX1, BCAP31, BCAS2, BCAT2, BCKDHB, BCLAF1, BCO2, BDH1, BDH2, BGN, BHMT, BHMT2, BID, BLMH, BLVRB, BPHL, BPI, BRI3BP, BSG, BTD, BTF3L4, BUB3, C1QBP, C1R, C1S, C2, C2orf72, C3, C5, C6, CA1, CA14, CA2, CA8, CALD1, CALM1, CALR, CALU, CAMK2D, CAMP, CANX, CAP1, CAPN5, CAPZA1, CAPZA2, CAPZB, CARHSP1, CARS1, CARS2, CASP6, CASP7, CAST, CAT, CAVIN1, CAVIN2, CBR1, CBR4, CBS, CBX1, CBX3, CCAR1, CCDC90B, CCS, CCT2, CCT3, CCT4, CCT5, CCT6A, CCT7, CCT8, CD163, CD36, CD59, CD81, CDA, CDC37, CDC42, CDKN2AIP, CDV3, CES1, CES2, CFDP1, CFH, CFHR5, CFI, CFL1, CFL2, CGN, CHCHD10, CHCHD2, CHCHD3, CHCHD4, CHCHD7, CHDH, CHI3L1, CHID1, CHIT1, CHMP4B, CHMP5, CIAO1, CIRBP, CISD2, CKB, CLCC1, CLEC3B, CLIC1, CLIC2, CLIC4, CLINT1, CLPP, CLTA, CLTB, CLTC, CLU, CLYBL, CMAS, CMBL, CMC1, CNBP, CNDP2, CNN3, CNOT12, CNPY3, COBLL1, COL1A1, COL1A2, COL6A1, COL6A3, COMT, COPB2, COPE, COPG1, COQ8A, CORO1B, CORO1C, COTL1, COX17, COX5B, COX7A1, COX7C, COXFA4, CP, CPNE3, CPOX, CPPED1, CPS1, CRAT, CRELD2, CRIP2, CRISP3, CRK, CROT, CRP, CRYL1, CRYM, CRYZ, CS, CSAD, CSDE1, CSNK2B, CSRP1, CSRP2, CST3, CSTB, CTBS, CTCFL, CTH, CTNNA1, CTNND1, CTPS2, CTSA, CTSB, CTSC, CTSH, CTSZ, CTTN, CUL5, CUTA, CYB5A, CYB5B, CYB5R3, CYP17A1, CYP1A1, CYP27A1, CYP2C18, CYP2C8, CYP2C9, CYP2D6, CYP2E1, CYP2J2, CYP39A1, CYP3A7, CYP4F12, CYP4V2, CYP8B1, D2HGDH, DAO, DARS1, DAZAP1, DBI, DBNL, DBT, DCAF11, DCN, DCPH1, DCTD, DCTN2, DCXR, DDAH1, DDAH2, DDB1, DDC, DDOST, DDRGK1, DDT, DDX17, DDX39B, DDX3X, DECR1, DECR2, DEK, DERA, DHCR24, DHCR7, DHFR, DHPS, DHRS1, DHRS11, DHRS4, DHRS7, DHX9, DKC1, DLAT, DLD, DLST, DMAP1, DMGDH, DNAJA1, DNAJA2, DNAJB11, DNAJC2, DNAJC3, DNPEP, DONSON, DPP3, DPP4, DPP8, DPP9, DPY30, DPYD, DPYS, DPYSL2, DSTN, DTD2, DYNLL2, ECHDC1, ECHDC2, ECHDC3, ECHS1, ECI1, ECI2, ECSIT, EDF1, EDN2, EEA1, EEF1A1, EEF1B2, EEF1D, EEF1G, EEF2, EFHD2, EFTUD2, EHHADH, EIF1AX, EIF1B, EIF2S2, EIF2S3, EIF3A, EIF3B, EIF3D, EIF3G, EIF3I, EIF3J, EIF4A3, EIF4B, EIF4E, EIF4EBP1, EIF4G1, EIF4G2, EIF4H, EIF5, EIF5A, EIF6, ELAVL1, ELOB, ELOC, EML2, EML4, ENO1, ENOSF1, ENPEP, ENPP1, ENTPD5, EPAS1, EPB41, EPB41L2, EPHX1, EPHX2, EPN1, EPRS1, EPS8L2, ERAP1, ERC1, ERH, ERI3, ERLIN1, ERLIN2, ERO1A, ERP29, ERP44, ESD, ESPN, ESYT1, ETFA, ETFB, ETFDH, ETHE1, EWSR1, EZR, F11R, F12, F2, F9, FABP1, FABP4, FABP5, FAH, FAHD1, FAHD2A, FAM120A, FAM162A, FASN, FBP1, FBP2, FCGR1A, FCN2, FDPS, FDX1, FECH, FERMT2, FGA, FGB, FGG, FGGY, FH, FIS1, FKBP11, FKBP1A, FKBP2, FKBP3, FKBP4, FLNB, FLNC, FMO3, FMO5, FN1, FN3KRP, FNTB, FSCN1, FTCD, FTHL17, FUCA1, FUOM, FUS, G3BP1, G3BP2, G6PD, GALE, GALK1, GALK2, GALM, GALNS, GALT, GAMT, GANAB, GANC, GAPDH, GART, GAS2, GATM, GBE1, GC, GCAT, GCDH, GCHFR, GCKR, GCLC, GCN1, GCSH, GDA, GDI1, GDI2, GFM1, GFPT1, GFUS, GGACT, GGCT, GGH, GGT5, GJB1, GK2, GLA, GLB1, GLDC, GLO1, GLOD4, GLOD5, GLRX, GLRX3, GLRX5, GLS2, GLUL, GLYAT, GMFG, GMPPA, GMPPB, GMPR2, GNAI2, GNB1, GNB2, GNG5, GNMT, GNPDA1, GNPDA2, GNPNAT1, GOLGA5, GORASP2, GOT1, GOT2, GPAM, GPD1, GPD1L, GPHN, GPHRA, GPI, GPT, GPX1, GPX3, GPX4, GRB2, GRHPR, GRN, GRPEL1, GRSF1, GSPT1, GSR, GSS, GSTA2, GSTA3, GSTK1, GSTM3, GSTM4, GSTO1, GSTP1, GSTT1, GSTZ1, GUSB, GYG1, GYS1, GYS2, H1-0, H1-10, H1-2, H2AC1, H2BC17, H6PD, HAAO, HACD3, HACL1, HACL2, HADH, HADHA, HADHB, HAGH, HAO1, HAO2, HARS1, HARS2, HBB, HBZ, HDAC6, HDDC3, HDGF, HDHD2, HDLBP, HEBP1, HEBP2, HEXA, HEXB, HGD, HIBADH, HIBCH, HINT1, HINT2, HMBS, HMGA1, HMGCL, HMGCS1, HMGCS2, HMGN1, HMGN4, HMOX1, HNRNPA1, HNRNPA2B1, HNRNPA3, HNRNPAB, HNRNPC, HNRNPD, HNRNPDL, HNRNPF, HNRNPH1, HNRNPH2, HNRNPH3, HNRNPK, HNRNPL, HNRNPM, HNRNPR, HNRNPU, HNRNPUL1, HNRNPUL2, HOGA1, HOOK3, HP, HP1BP3, HPD, HPRT1, HPX, HRAS, HRG, HSBP1, HSD11B1, HSD17B10, HSD17B12, HSD17B13, HSD17B14, HSD17B4, HSD17B6, HSD17B8, HSDL2, HSP90AA1, HSP90AB1, HSP90B1, HSPA4, HSPA5, HSPA8, HSPA9, HSPB1, HSPB6, HSPD1, HSPH1, HYI, HYOU1, IAH1, IDE, IDH2, IDI1, IDO2, IER3IP1, IFI30, IFITM10, IGFALS, ILF2, ILF3, IMMT, IMPDH2, INMT, IQGAP2, ISCA2, ISG15, ISOC1, ISOC2, ITGA1, ITGB1, ITGB6, ITIH1, ITIH2, ITIH3, ITIH4, ITPA, ITPRID2, IVD, IYD, JMJD6, KARS1, KATNAL2, KHK, KHSRP, KLKB1, KMO, KNG1, KPNB1, KRIT1, KYAT3, KYNU, LACTB, LACTB2, LAMP1, LAMP2, LAMTOR2, LAP3, LARS1, LASP1, LDHA, LDHD, LGALS3BP, LGMN, LHPP, LMAN1, LMAN2, LMNA, LMNB1, LMNB2, LONP1, LPCAT3, LPGAT1, LRG1, LRP1, LRPAP1, LRPPRC, LRRC47, LRRC59, LRRFIP1, LSM2, LSM6, LSM8, LSP1, LSS, LTA4H, LTF, LUM, LYPLA1, LYPLAL1, LZIC, MAGOHB, MAN2C1, MANF, MAOA, MAOB, MAP4, MAPK1IP1L, MARCKS, MAT1A, MAT2A, MAT2B, MATR3, MAVS, MBL2, MBNL1, MCAT, MCCC1, MCCC2, MCFD2, MCTS1, MDH1, MDH2, ME1, ME2, MECR, MED17, MEMO1, MESD, MGLL, MGST1, MGST2, MGST3, MIF, MIX23, MLEC, MLYCD, MMUT, MOCS2, MOGS, MPC2, MPI, MPST, MRC1, MRPL10, MRPL12, MRPL15, MRPL21, MRPL3, MRPL39, MRPL49, MRPS31, MRS2, MSMO1, MSN, MSRA, MST1, MT-ATP8, MT-CO2, MT-ND5, MT1X, MT2A, MT3, MTAP, MTCH2, MTDH, MTHFD1, MTHFS, MTPN, MTREX, MTTP, MVD, MVK, MVP, MYDGF, MYH9, MYL12A, MYL6, MYLK, MYO1B, MYO1C, MYO5A, NAAA, NACA, NADK2, NAE1, NAGA, NAGK, NAGLU, NAMPT, NANS, NAP1L4, NAPA, NAPRT, NARS1, NARS2, NASP, NAXD, NAXE, NDRG2, NDUFA10, NDUFA11, NDUFA2, NDUFA5, NDUFA7, NDUFA8, NDUFA9, NDUFAB1, NDUFB1, NDUFB10, NDUFB11, NDUFB3, NDUFB8, NDUFB9, NDUFS1, NDUFS2, NDUFS3, NDUFS6, NDUFV1, NDUFV2, NECTIN2, NENF, NFS1, NFU1, NHERF1, NHERF2, NIPSNAP1, NIT1, NIT2, NLN, NME1, NME2, NME4, NMRAL1, NMT1, NNT, NOLC1, NOP58, NPC2, NPEPPS, NPL, NPM1, NQO1, NQO2, NRDC, NSDHL, NSFL1C, NT5C, NT5C2, NT5E, NUCB1, NUCB2, NUCKS1, NUCLEOLIN, NUDC, NUDT12, NUDT16, NUDT21, NUDT5, NUDT9, NUTF2, OAT, OCLN, OGDH, OGDHL, OGFR, OLA1, OPLAH, OSTC, OTC, OXSM, P4HB, PA2G4, PABPC1, PABPC4, PACSIN3, PAFAH1B2, PAH, PAICS, PALM2AKAP2, PALM3, PALMD, PAOX, PAPSS2, PARK7, PARS2, PAWR, PC, PCBD1, PCBP1, PCBP2, PCCA, PCCB, PCK1, PCK2, PCNP, PCYOX1, PCYT2, PDAP1, PDCD11, PDCD5, PDCD6, PDHA1, PDHB, PDHX, PDIA3, PDIA4, PDIA5, PDIA6, PDLIM1, PDLIM2, PDLIM5, PDPR, PDXK, PDXP, PDZK1, PEA15, PEBP1, PECR, PEPD, PFAS, PFDN5, PFKFB1, PFKL, PFKP, PFN1, PFN3, PGAM5, PGD, PGK1, PGLS, PGM1, PGM2, PGM3, PGP, PGRMC1, PGRMC2, PHB1, PHB2, PHF5A, PHGDH, PHPT1, PHYH, PHYHD1, PIN1, PIN4, PIPOX, PIR, PITRM1, PKLR, PKM, PLBD1, PLCH1, PLEKHA6, PLG, PLIN4, PLS3, PMM2, PMPCA, PMPCB, PNP, PNPO, PNPT1, POLDIP2, POLR2E, PON1, PON2, PON3, POR, PPA1, PPA2, PPCDC, PPIB, PPID, PPIF, PPIG, PPIL1, PPIL3, PPM1A, PPM1B, PPP1CB, PPP1R14B, PPP1R7, PPP2R2B, PPP5C, PRCP, PRDX1, PRDX2, PRDX3, PRDX4, PRDX5, PRDX6, PREP, PRKACB, PRKAR1A, PRKAR2A, PRKCSH, PRMT1, PRMT5, PROC, PRPF38B, PRPF8, PRPS1, PRPS2, PRPSAP1, PRPSAP2, PRRC1, PRTN3, PRXL2A, PSAP, PSAT1, PSMA1, PSMA2, PSMA3, PSMA4, PSMA5, PSMA6, PSMA7, PSMB1, PSMB2, PSMB3, PSMB4, PSMB5, PSMB6, PSMB7, PSMB8, PSMC1, PSMC2, PSMC3, PSMC4, PSMC5, PSMC6, PSMD11, PSMD12, PSMD2, PSMD3, PSMD4, PSMD9, PSME1, PSME2, PTBP1, PTER, PTGES2, PTGES3, PTGR2, PTGR3, PTMS, PTPA, PTRH2, PURA, PWP2, PXN, PYGL, PYGM, PYM1, PYROXD2, PYURF, QDPR, QPRT, RAB11B, RAB14, RAB18, RAB1A, RAB1B, RAB2A, RAB5A, RAB5B, RAB5C, RAB6A, RAB7A, RAB9A, RABEP1, RAC1, RACK1, RAD23A, RAD23B, RALA, RALY, RAN, RANBP1, RANBP3, RAP1A, RAP1B, RAP2A, RARS1, RBBP4, RBBP9, RBKS, RBM42, RBM8A, RBMX, RBP1, RBP4, RBP5, RCN1, RCN2, RDH11, RDH16, RDX, REEP5, REEP6, RETSAT, REXO2, RGN, RHOA, RHOC, RIDA, RMDN1, RNASET2, RNF114, RNH1, RNPEP, RORB, RPE, RPL10, RPL10A, RPL11, RPL13, RPL13A, RPL15, RPL18, RPL19, RPL23, RPL23A, RPL24, RPL26, RPL27, RPL27A, RPL30, RPL31, RPL32, RPL34, RPL35, RPL37A, RPL38, RPL4, RPL5, RPL6, RPL7, RPL8, RPLP0, RPLP1, RPLP2, RPN1, RPN2, RPS11, RPS13, RPS14, RPS15, RPS17, RPS19, RPS2, RPS21, RPS24, RPS26, RPS27A, RPS27L, RPS28, RPS3, RPS3A, RPS4X, RPS5, RPS7, RPS8, RPS9, RPSA, RRBP1, RSU1, RTCA, RTN1, RTN3, RTN4, RTRAF, RUVBL1, S100A10, S100A11, S100A6, S100A8, S100A9, SAA4, SAFB, SAR1B, SARDH, SARNP, SARS2, SAT2, SCARB1, SCARB2, SCCPDH, SCG3, SCLY, SCP2, SCPEP1, SCRN2, SCRN3, SCYL3, SDCBP, SDF2L1, SDHA, SDHB, SDR39U1, SDSL, SEC13, SEC14L2, SEC22B, SEC23A, SEC31A, SEC61A1, SEC61A2, SEC61B, SEC61G, SEL1L, SELENBP1, SELENOF, SELENOI, SELENOO, SEPSECS, SERBP1, SERPINA3, SERPINA6, SERPINB1, SERPINB6, SERPINB9, SERPINC1, SERPIND1, SERPING1, SET, SF1, SF3B2, SF3B3, SFN, SFPQ, SFXN1, SGPL1, SGTA, SH3BGRL, SHFL, SHMT1, SHMT2, SHTN1, SIAE, SIRT2, SKIC8, SKP1, SLC16A2, SLC22A1, SLC25A1, SLC25A10, SLC25A11, SLC25A13, SLC25A18, SLC25A20, SLC25A22, SLC25A24, SLC25A3, SLC25A4, SLC25A43, SLC25A6, SLC26A1, SLC27A2, SLC27A5, SLC2A2, SLC38A3, SLC39A14, SLCO1B3, SLIRP, SLTM, SMPDL3A, SMS, SND1, SNRNP70, SNRPA1, SNRPB, SNRPC, SNRPD1, SNRPD2, SNRPD3, SNRPE, SNW1, SNX1, SNX5, SNX9, SOD1, SOD2, SORBS2, SORBS3, SORD, SPART, SPCS2, SPR, SPRYD4, SPTAN1, SPTBN1, SQOR, SRI, SRP14, SRP9, SRPRA, SRPRB, SRRM1, SRRM2, SRSF1, SRSF2, SRSF3, SRSF5, SRSF6, SRSF7, SSB, SSBP1, SSR1, SSR4, ST13, STARD10, STAT1, STEAP3, STIM1, STIP1, STOM, STOML2, STRAP, STT3A, STT3B, STX16, SUB1, SUCLG1, SUCLG2, SULT1C2, SULT2A1, SUMO2, SUOX, SURF4, SYAP1, SYNCRIP, SYNE2, SZT2, TAF10, TAF15, TAGLN, TAGLN2, TALDO1, TANGO2, TARDBP, TARS1, TARS2, TAT, TATDN1, TBC1D13, TBC1D24, TBC1D5, TBCB, TCEAL4, TCP1, TECR, TF, TFG, TFR2, TGFBI, TGM2, TGOLN2, THEM4, THNSL1, THNSL2, THOP1, THRAP3, THUMPD1, TIMM50, TIMM8A, TJP1, TJP2, TKFC, TKT, TLN1, TM9SF2, TMED9, TMEM205, TMEM33, TMOD3, TMT1A, TMT1B, TNC, TNFSF13B, TNS1, TNXB, TOM1, TOMM70, TOR1AIP2, TPD52L2, TPI1, TPK1, TPM1, TPM3, TPM4, TPMT, TPP1, TPP2, TPT1, TRA2A, TRA2B, TRIAP1, TRIM25, TRIM28, TRIM33, TRMT112, TST, TTC36, TTC38, TTPA, TTR, TUBA3C, TUBB, TUBB4A, TUFM, TWF1, TXLNA, TXN, TXN2, TXNDC12, TXNDC17, TXNDC5, TXNL1, TXNRD1, TXNRD2, U2AF1, U2AF2, UBA1, UBA3, UBAP2L, UBE2I, UBE2L3, UBE2L6, UBE2N, UBE2V1, UBQLN1, UBQLN2, UBQLN4, UBXN4, UCHL3, UFM1, UGDH, UGGT1, UGP2, UGT1A1, UGT2A3, UGT2B7, UGT3A1, UPB1, UPF1, UQCRB, UQCRC1, UROC1, UROD, USP14, USP5, VAPA, VAPB, VAT1, VCL, VCP, VDAC1, VDAC2, VDAC3, VIM, VNN1, VPS29, VPS35, VTN, WARS1, WDR1, WDR11, WDR83OS, XDH, XPNPEP1, XRCC5, XRCC6, XYLB, YAF2, YARS1, YBX1, YWHAB, YWHAE, YWHAG, YWHAH, YWHAQ, YWHAZ, ZNF207, ZNF225, ZNF326, ZNF366, ZNF490, ZNRD2, ZYX

Column: ACER-49-2470-s006.xlsx-Sheet1-Unnamed_5
Genes (1638): A1BG, A1CF, A2M, AADAT, AAMDC, AARS1, AASS, ABAT, ABCA9, ABCB11, ABCC2, ABCD3, ABCE1, ABCF1, ABHD10, ABHD14B, ABI2, ACAA1, ACAA2, ACAD10, ACAD11, ACAD8, ACAD9, ACADL, ACADM, ACADS, ACADSB, ACADVL, ACAT2, ACBD5, ACIN1, ACMSD, ACO1, ACO2, ACOT13, ACOT2, ACOT8, ACOX1, ACOX2, ACOX3, ACP1, ACP2, ACP5, ACP6, ACSF2, ACSF3, ACSL1, ACSL4, ACSL5, ACSM1, ACSM5, ACSS2, ACSS3, ACTB, ACTC1, ACTG1, ACTN1, ACTN4, ACTR1A, ACTR2, ACTR3, ACY1, ADH1A, ADH4, ADH5, ADH6, ADHFE1, ADI1, ADIRF, ADK, ADRM1, ADSL, ADSS1, AFDN, AFG3L2, AFM, AGL, AGMAT, AGT, AGXT, AGXT2, AHCY, AHNAK, AHSG, AIF1, AIFM1, AIFM3, AIMP1, AIMP2, AK2, AK3, AK4, AKAP12, AKR1A1, AKR1B1, AKR1B10, AKR1C1, AKR1C4, AKR1D1, AKR7A3, AKR7L, ALAD, ALB, ALCAM, ALDH16A1, ALDH1A1, ALDH1B1, ALDH1L1, ALDH2, ALDH3A2, ALDH4A1, ALDH5A1, ALDH6A1, ALDH7A1, ALDH8A1, ALDH9A1, ALDOA, ALDOB, ALDOC, ALG2, ALG5, ALK, ALYREF, AMACR, AMBP, AMDHD1, AMPD2, AMT, ANP32A, ANP32B, ANPEP, ANXA1, ANXA2, ANXA4, ANXA5, ANXA6, ANXA7, AOC1, AOX1, AP2A2, AP2B1, AP2M1, APCS, APEH, APEX1, APMAP, APOA1, APOA2, APOC2, APOD, APOH, APRT, ARCN1, ARF3, ARF4, ARF6, ARFGAP2, ARFGAP3, ARG1, ARHGAP1, ARHGDIA, ARHGDIB, ARL6IP1, ARL6IP5, ARPC1B, ARPC2, ARPC3, ARPC4, ARRB1, AS3MT, ASAH1, ASGR1, ASL, ASPA, ASPDH, ASPH, ASPSCR1, ASS1, ATIC, ATL2, ATL3, ATOX1, ATP1A1, ATP1B1, ATP2A2, ATP5F1A, ATP5F1B, ATP5F1C, ATP5F1D, ATP5F1E, ATP5IF1, ATP5ME, ATP5MG, ATP5PB, ATP5PD, ATP5PF, ATP6V1B2, ATRN, AUH, AZGP1, AZU1, BAAT, BASP1, BBOX1, BCAP31, BCAS2, BCAT2, BCKDHB, BCLAF1, BCO2, BDH1, BDH2, BGN, BHMT, BHMT2, BID, BLMH, BLVRB, BPHL, BPI, BRI3BP, BSG, BTD, BTF3L4, BUB3, C1QBP, C1R, C1S, C2, C2orf72, C3, C5, C6, CA1, CA14, CA2, CA8, CALD1, CALM1, CALR, CALU, CAMK2D, CAMP, CANX, CAP1, CAPN5, CAPZA1, CAPZA2, CAPZB, CARHSP1, CARS1, CARS2, CASP6, CASP7, CAST, CAT, CAVIN1, CAVIN2, CBR1, CBR4, CBS, CBX1, CBX3, CCAR1, CCDC90B, CCS, CCT2, CCT3, CCT4, CCT5, CCT6A, CCT7, CCT8, CD163, CD36, CD59, CD81, CDA, CDC37, CDC42, CDKN2AIP, CDV3, CES1, CES2, CFDP1, CFH, CFHR5, CFI, CFL1, CFL2, CGN, CHCHD10, CHCHD2, CHCHD3, CHCHD4, CHCHD7, CHDH, CHI3L1, CHID1, CHIT1, CHMP4B, CHMP5, CIAO1, CIRBP, CISD2, CKB, CLCC1, CLEC3B, CLIC1, CLIC2, CLIC4, CLINT1, CLPP, CLTA, CLTB, CLTC, CLU, CLYBL, CMAS, CMBL, CMC1, CNBP, CNDP2, CNN3, CNOT12, CNPY3, COBLL1, COL1A1, COL1A2, COL6A1, COL6A3, COMT, COPB2, COPE, COPG1, COQ8A, CORO1B, CORO1C, COTL1, COX17, COX5B, COX7A1, COX7C, COXFA4, CP, CPNE3, CPOX, CPPED1, CPS1, CRAT, CRELD2, CRIP2, CRISP3, CRK, CROT, CRP, CRYL1, CRYM, CRYZ, CS, CSAD, CSDE1, CSNK2B, CSRP1, CSRP2, CST3, CSTB, CTBS, CTCFL, CTH, CTNNA1, CTNNB1, CTNND1, CTPS2, CTSA, CTSB, CTSC, CTSH, CTSZ, CTTN, CUL5, CUTA, CYB5A, CYB5B, CYB5R3, CYP17A1, CYP1A1, CYP27A1, CYP2C18, CYP2C8, CYP2C9, CYP2D6, CYP2E1, CYP2J2, CYP39A1, CYP3A7, CYP4F12, CYP4V2, CYP8B1, D2HGDH, DAO, DARS1, DAZAP1, DBI, DBNL, DBT, DCAF11, DCN, DCPH1, DCTD, DCTN2, DCXR, DDAH1, DDAH2, DDB1, DDC, DDOST, DDRGK1, DDT, DDX17, DDX39B, DDX3X, DECR1, DECR2, DEK, DERA, DHCR24, DHCR7, DHFR, DHPS, DHRS1, DHRS11, DHRS4, DHRS7, DHX9, DKC1, DLAT, DLD, DLST, DMAP1, DMGDH, DNAJA1, DNAJA2, DNAJB11, DNAJC2, DNAJC3, DNPEP, DONSON, DPP3, DPP4, DPP8, DPP9, DPY30, DPYD, DPYS, DPYSL2, DSTN, DTD2, DYNLL2, ECHDC1, ECHDC2, ECHDC3, ECHS1, ECI1, ECI2, ECSIT, EDF1, EDN2, EEA1, EEF1A1, EEF1B2, EEF1D, EEF1G, EEF2, EFHD2, EFTUD2, EHHADH, EIF1AX, EIF1B, EIF2S2, EIF2S3, EIF3A, EIF3B, EIF3D, EIF3G, EIF3I, EIF3J, EIF4A3, EIF4B, EIF4E, EIF4EBP1, EIF4G1, EIF4G2, EIF4H, EIF5, EIF5A, EIF6, ELAVL1, ELOB, ELOC, EML2, EML4, ENO1, ENOSF1, ENPEP, ENPP1, ENTPD5, EPAS1, EPB41, EPB41L2, EPHX1, EPHX2, EPN1, EPRS1, EPS8L2, ERAP1, ERC1, ERH, ERI3, ERLIN1, ERLIN2, ERO1A, ERP29, ERP44, ESD, ESPN, ESYT1, ETFA, ETFB, ETFDH, ETHE1, EWSR1, EZR, F11R, F12, F2, F9, FABP1, FABP4, FABP5, FAH, FAHD1, FAHD2A, FAM120A, FAM162A, FASN, FBP1, FBP2, FCGR1A, FCN2, FDPS, FDX1, FECH, FERMT2, FGA, FGB, FGG, FGGY, FH, FIS1, FKBP11, FKBP1A, FKBP2, FKBP3, FKBP4, FLNB, FLNC, FMO3, FMO5, FN1, FN3KRP, FNTB, FSCN1, FTCD, FTHL17, FUCA1, FUOM, FUS, G3BP1, G3BP2, G6PD, GALE, GALK1, GALK2, GALM, GALNS, GALT, GAMT, GANAB, GANC, GAPDH, GART, GAS2, GATM, GBE1, GC, GCAT, GCDH, GCHFR, GCKR, GCLC, GCN1, GCSH, GDA, GDI1, GDI2, GFM1, GFPT1, GFUS, GGACT, GGCT, GGH, GGT5, GJB1, GK2, GLA, GLB1, GLDC, GLO1, GLOD4, GLOD5, GLRX, GLRX3, GLRX5, GLS2, GLUL, GLYAT, GMFG, GMPPA, GMPPB, GMPR2, GNAI2, GNB1, GNB2, GNG5, GNMT, GNPDA1, GNPDA2, GNPNAT1, GOLGA5, GORASP2, GOT1, GOT2, GPAM, GPD1, GPD1L, GPHN, GPHRA, GPI, GPT, GPX1, GPX3, GPX4, GRB2, GRHPR, GRN, GRPEL1, GRSF1, GSPT1, GSR, GSS, GSTA2, GSTA3, GSTK1, GSTM3, GSTM4, GSTO1, GSTP1, GSTT1, GSTZ1, GUSB, GYG1, GYS1, GYS2, H1-0, H1-10, H1-2, H2AC1, H2BC17, H6PD, HAAO, HACD3, HACL1, HACL2, HADH, HADHA, HADHB, HAGH, HAO1, HAO2, HARS1, HARS2, HBB, HBZ, HDAC6, HDDC3, HDGF, HDHD2, HDLBP, HEBP1, HEBP2, HEXA, HEXB, HGD, HIBADH, HIBCH, HINT1, HINT2, HMBS, HMGA1, HMGCL, HMGCS1, HMGCS2, HMGN1, HMGN4, HMOX1, HNRNPA1, HNRNPA2B1, HNRNPA3, HNRNPAB, HNRNPC, HNRNPD, HNRNPDL, HNRNPF, HNRNPH1, HNRNPH2, HNRNPH3, HNRNPK, HNRNPL, HNRNPM, HNRNPR, HNRNPU, HNRNPUL1, HNRNPUL2, HOGA1, HOOK3, HP, HP1BP3, HPD, HPRT1, HPX, HRAS, HRG, HSBP1, HSD11B1, HSD17B10, HSD17B12, HSD17B13, HSD17B14, HSD17B4, HSD17B6, HSD17B8, HSDL2, HSP90AA1, HSP90AB1, HSP90B1, HSPA4, HSPA5, HSPA8, HSPA9, HSPB1, HSPB6, HSPD1, HSPH1, HYI, HYOU1, IAH1, IDE, IDH2, IDI1, IDO2, IER3IP1, IFI30, IFITM10, IGFALS, ILF2, ILF3, IMMT, IMPDH2, INMT, IQGAP2, ISCA2, ISG15, ISOC1, ISOC2, ITGA1, ITGB1, ITGB6, ITIH1, ITIH2, ITIH3, ITIH4, ITPA, ITPRID2, IVD, IYD, JMJD6, KARS1, KATNAL2, KHK, KHSRP, KLKB1, KMO, KNG1, KPNB1, KRIT1, KYAT3, KYNU, LACTB, LACTB2, LAMP1, LAMP2, LAMTOR2, LAP3, LARS1, LASP1, LDHA, LDHD, LGALS3BP, LGMN, LHPP, LMAN1, LMAN2, LMNA, LMNB1, LMNB2, LONP1, LPCAT3, LPGAT1, LRG1, LRP1, LRPAP1, LRPPRC, LRRC47, LRRC59, LRRFIP1, LSM2, LSM6, LSM8, LSP1, LSS, LTA4H, LTF, LUM, LYPLA1, LYPLAL1, LZIC, MAGOHB, MAN2C1, MANF, MAOA, MAOB, MAP4, MAPK1IP1L, MARCKS, MAT1A, MAT2A, MAT2B, MATR3, MAVS, MBL2, MBNL1, MCAT, MCCC1, MCCC2, MCFD2, MCTS1, MDH1, MDH2, ME1, ME2, MECR, MED17, MEMO1, MESD, MGLL, MGST1, MGST2, MGST3, MIF, MIX23, MLEC, MLYCD, MMUT, MOCS2, MOGS, MPC2, MPI, MPST, MRC1, MRPL10, MRPL12, MRPL15, MRPL21, MRPL3, MRPL39, MRPL49, MRPS31, MRS2, MSMO1, MSN, MSRA, MST1, MT-ATP8, MT-CO2, MT-ND5, MT1X, MT2A, MT3, MTAP, MTCH2, MTDH, MTHFD1, MTHFS, MTPN, MTREX, MTTP, MVD, MVK, MVP, MYDGF, MYH9, MYL12A, MYL6, MYLK, MYO1B, MYO1C, MYO5A, NAAA, NACA, NADK2, NAE1, NAGA, NAGK, NAGLU, NAMPT, NANS, NAP1L4, NAPA, NAPRT, NARS1, NARS2, NASP, NAXD, NAXE, NDRG2, NDUFA10, NDUFA11, NDUFA2, NDUFA5, NDUFA7, NDUFA8, NDUFA9, NDUFAB1, NDUFB1, NDUFB10, NDUFB11, NDUFB3, NDUFB8, NDUFB9, NDUFS1, NDUFS2, NDUFS3, NDUFS6, NDUFV1, NDUFV2, NECTIN2, NENF, NFS1, NFU1, NHERF1, NHERF2, NIPSNAP1, NIT1, NIT2, NLN, NME1, NME2, NME4, NMRAL1, NMT1, NNT, NOLC1, NOP58, NPC2, NPEPPS, NPL, NPM1, NQO1, NQO2, NRDC, NSDHL, NSFL1C, NT5C, NT5C2, NT5E, NUCB1, NUCB2, NUCKS1, NUCLEOLIN, NUDC, NUDT12, NUDT16, NUDT21, NUDT5, NUDT9, NUTF2, OAT, OCLN, OGDH, OGDHL, OGFR, OLA1, OPLAH, OSTC, OTC, OXSM, P4HB, PA2G4, PABPC1, PABPC4, PACSIN3, PAFAH1B2, PAH, PAICS, PALM2AKAP2, PALM3, PALMD, PAOX, PAPSS2, PARK7, PARS2, PAWR, PC, PCBD1, PCBP1, PCBP2, PCCA, PCCB, PCK1, PCK2, PCNP, PCYOX1, PCYT2, PDAP1, PDCD11, PDCD5, PDCD6, PDHA1, PDHB, PDHX, PDIA3, PDIA4, PDIA5, PDIA6, PDLIM1, PDLIM2, PDLIM5, PDPR, PDXK, PDXP, PDZK1, PEA15, PEBP1, PECR, PEPD, PFAS, PFDN5, PFKFB1, PFKL, PFKP, PFN1, PFN3, PGAM5, PGD, PGK1, PGLS, PGM1, PGM2, PGM3, PGP, PGRMC1, PGRMC2, PHB1, PHB2, PHF5A, PHGDH, PHPT1, PHYH, PHYHD1, PIN1, PIN4, PIPOX, PIR, PITRM1, PKLR, PKM, PLBD1, PLCH1, PLEKHA6, PLG, PLIN4, PLS3, PMM2, PMPCA, PMPCB, PNP, PNPO, PNPT1, POLDIP2, POLR2E, PON1, PON2, PON3, POR, PPA1, PPA2, PPCDC, PPIB, PPID, PPIF, PPIG, PPIL1, PPIL3, PPM1A, PPM1B, PPP1CB, PPP1R14B, PPP1R7, PPP2R2B, PPP5C, PRCP, PRDX1, PRDX2, PRDX3, PRDX4, PRDX5, PRDX6, PREP, PRKACB, PRKAR1A, PRKAR2A, PRKCSH, PRMT1, PRMT5, PROC, PRPF38B, PRPF8, PRPS1, PRPS2, PRPSAP1, PRPSAP2, PRRC1, PRTN3, PRXL2A, PSAP, PSAT1, PSMA1, PSMA2, PSMA3, PSMA4, PSMA5, PSMA6, PSMA7, PSMB1, PSMB2, PSMB3, PSMB4, PSMB5, PSMB6, PSMB7, PSMB8, PSMC1, PSMC2, PSMC3, PSMC4, PSMC5, PSMC6, PSMD11, PSMD12, PSMD2, PSMD3, PSMD4, PSMD9, PSME1, PSME2, PTBP1, PTER, PTGES2, PTGES3, PTGR2, PTGR3, PTMS, PTPA, PTRH2, PURA, PWP2, PXN, PYGL, PYGM, PYM1, PYROXD2, PYURF, QDPR, QPRT, RAB11B, RAB14, RAB18, RAB1A, RAB1B, RAB2A, RAB5A, RAB5B, RAB5C, RAB6A, RAB7A, RAB9A, RABEP1, RAC1, RACK1, RAD23A, RAD23B, RALA, RALY, RAN, RANBP1, RANBP3, RAP1A, RAP1B, RAP2A, RARS1, RBBP4, RBBP9, RBKS, RBM42, RBM8A, RBMX, RBP1, RBP4, RBP5, RCN1, RCN2, RDH11, RDH16, RDX, REEP5, REEP6, RETSAT, REXO2, RGN, RHOA, RHOC, RIDA, RMDN1, RNASET2, RNF114, RNH1, RNPEP, RORB, RPE, RPL10, RPL10A, RPL11, RPL13, RPL13A, RPL15, RPL18, RPL19, RPL23, RPL23A, RPL24, RPL26, RPL27, RPL27A, RPL30, RPL31, RPL32, RPL34, RPL35, RPL37A, RPL38, RPL4, RPL5, RPL6, RPL7, RPL8, RPLP0, RPLP1, RPLP2, RPN1, RPN2, RPS11, RPS13, RPS14, RPS15, RPS17, RPS19, RPS2, RPS21, RPS24, RPS26, RPS27A, RPS27L, RPS28, RPS3, RPS3A, RPS4X, RPS5, RPS7, RPS8, RPS9, RPSA, RRBP1, RSU1, RTCA, RTN1, RTN3, RTN4, RTRAF, RUVBL1, S100A10, S100A11, S100A6, S100A8, S100A9, SAA4, SAFB, SAR1B, SARDH, SARNP, SARS2, SAT2, SCARB1, SCARB2, SCCPDH, SCG3, SCLY, SCP2, SCPEP1, SCRN2, SCRN3, SCYL3, SDCBP, SDF2L1, SDHA, SDHB, SDR39U1, SDSL, SEC13, SEC14L2, SEC22B, SEC23A, SEC31A, SEC61A1, SEC61A2, SEC61B, SEC61G, SEL1L, SELENBP1, SELENOF, SELENOI, SELENOO, SEPSECS, SERBP1, SERPINA3, SERPINA6, SERPINB1, SERPINB6, SERPINB9, SERPINC1, SERPIND1, SERPING1, SET, SF1, SF3B2, SF3B3, SFN, SFPQ, SFXN1, SGPL1, SGTA, SH3BGRL, SHFL, SHMT1, SHMT2, SHTN1, SIAE, SIRT2, SKIC8, SKP1, SLC16A2, SLC22A1, SLC25A1, SLC25A10, SLC25A11, SLC25A13, SLC25A18, SLC25A20, SLC25A22, SLC25A24, SLC25A3, SLC25A4, SLC25A43, SLC25A6, SLC26A1, SLC27A2, SLC27A5, SLC2A2, SLC38A3, SLC39A14, SLCO1B3, SLIRP, SLTM, SMPDL3A, SMS, SND1, SNRNP70, SNRPA1, SNRPB, SNRPC, SNRPD1, SNRPD2, SNRPD3, SNRPE, SNW1, SNX1, SNX5, SNX9, SOD1, SOD2, SORBS2, SORBS3, SORD, SPART, SPCS2, SPR, SPRYD4, SPTAN1, SPTBN1, SQOR, SRI, SRP14, SRP9, SRPRA, SRPRB, SRRM1, SRRM2, SRSF1, SRSF2, SRSF3, SRSF5, SRSF6, SRSF7, SSB, SSBP1, SSR1, SSR4, ST13, STARD10, STAT1, STEAP3, STIM1, STIP1, STOM, STOML2, STRAP, STT3A, STT3B, STX16, SUB1, SUCLG1, SUCLG2, SULT1C2, SULT2A1, SUMO2, SUOX, SURF4, SYAP1, SYNCRIP, SYNE2, SZT2, TAF10, TAF15, TAGLN, TAGLN2, TALDO1, TANGO2, TARDBP, TARS1, TARS2, TAT, TATDN1, TBC1D13, TBC1D24, TBC1D5, TBCB, TCEAL4, TCP1, TECR, TF, TFG, TFR2, TGFBI, TGM2, TGOLN2, THEM4, THNSL1, THNSL2, THOP1, THRAP3, THUMPD1, TIMM50, TIMM8A, TJP1, TJP2, TKFC, TKT, TLN1, TM9SF2, TMED9, TMEM14C, TMEM205, TMEM33, TMOD3, TMT1A, TMT1B, TNC, TNFSF13B, TNS1, TNXB, TOM1, TOMM70, TOR1AIP2, TPD52L2, TPI1, TPK1, TPM1, TPM3, TPM4, TPMT, TPP1, TPP2, TPT1, TRA2A, TRA2B, TRIAP1, TRIM25, TRIM28, TRIM33, TRMT112, TST, TTC36, TTC38, TTPA, TTR, TUBA3C, TUBB, TUBB4A, TUFM, TWF1, TXLNA, TXN, TXN2, TXNDC12, TXNDC17, TXNDC5, TXNL1, TXNRD1, TXNRD2, U2AF1, U2AF2, UBA1, UBA3, UBAP2L, UBE2I, UBE2L3, UBE2L6, UBE2N, UBE2V1, UBQLN1, UBQLN2, UBQLN4, UBXN4, UCHL3, UFM1, UGDH, UGGT1, UGP2, UGT1A1, UGT2A3, UGT2B7, UGT3A1, UPB1, UPF1, UQCRB, UQCRC1, UROC1, UROD, USP14, USP5, VAPA, VAPB, VAT1, VCL, VCP, VDAC1, VDAC2, VDAC3, VIM, VNN1, VPS29, VPS35, VTN, WARS1, WDR1, WDR11, WDR83OS, XDH, XPNPEP1, XRCC5, XRCC6, XYLB, YAF2, YARS1, YBX1, YWHAB, YWHAE, YWHAG, YWHAH, YWHAQ, YWHAZ, ZNF207, ZNF225, ZNF326, ZNF366, ZNF490, ZNRD2, ZYX
